Paper: PMC13624268
Source: Rummagene, which extracts columns of genes from supplementary tables. Genes are given as human symbols even where the study used another organism, and not in the table's order.

Column: 41467_2026_77252_MOESM3_ESM.pdf-10-ECU
Genes (6): A1BG ABCC8 PER1 MPG ADA2 PPP1R14B
